Gene lists read by software from the paper's tables and supplementary files (Rummagene). Names were converted to human gene symbols, whatever the organism studied; row order is not kept.

Genes (44): ADM ANGPTL4 ARNT ARNT2 ATP1B1 BHLHE40 CASP1 CREBBP CUL2 DDIT4 DDIT4L EDN1 EGLN1 EGLN2 EGLN3 EP300 EPAS1 EPO HIF1A HIF1AN HIF3A HILPDA HMOX1 HYOU1 IGFBP1 ING4 MB MT3 MTOR NOS1 NOS2 NOS3 NOTCH1 PIK3CA PRKAA1 PRKAA2 PTEN RBX1 SLC2A8 SOD3 TGFBR2 TP53 VEGFA VHL
Column: ijms-26-10452.nxml-Table_1-Gene

Paper: PMC12607402
